Paper: PMC9881884
Gene lists read by software from the paper's tables and supplementary files (Rummagene). Names were converted to human gene symbols, whatever the organism studied; row order is not kept.

Column: media-1.xlsx-Table_S15-Skeletal_Growth_Abnormality_Genes
Caption: baseline information about our analyzed cohort in Methods: UKB participants and dataset and in **Table S1**  Table S1 - GWAS population summaryThis table contains summary data on the population subset used in our GWAS from the UKBTable S2 - Architecture comparisonThis table contains data comparing the performance of HRNet against ResNet on our landmark estimation taskTable S3 - IDPsThis table contains a list of all generated IDPsTable S4 - HPE measurement errorThis table contains various error metrics comparing human-derived measurements of bone and body lengths to HRNet-derived measurementsTable S5 - 864 Model landmark resultsThis table contains a comparison of landmark estimations between human annotated images and HRNet prediction for 864×288 imagesTable S6 - 960 Model landmark resultsThis table contains a comparison of landmark estimations between human annotated images and HRNet prediction for 960×384 imagesTable S7 - Adjusted IDPs to HeightThis table contains correlations between measurements as ratios of height and height itselfTable S8 - Sex difference t-testsThis table contains the results from T-test comparisons between sex for each IDPTable S9 - Age phenotype correlationsThis table contains the results from linear regression analyses between age and each IDP, also separated by sexTable S10 - GWAS QCThis table contains data showing how many individuals in the UKB were removed from our final GWAS population for each QC stepTable S11 - GCTA GWAS heritabilityThis table contains the heritability for each IDP as determined by GCTATable S12 - LDSC GWAS heritability and lambdasThis table contains the heritability and lambda values for each IDP as determined by LDSCTable S13 - Phenotype and genetic correlationsThis table contains correlations, standard errors, and p-values of genotype and phenotype correlations for IDPs included in Figure 2BTable S14 - MAGMA GO terms GSAThis table contains output from MAGMA GSA for each phenotype as well as gene setTable S15 - OMIM gene setThis table contains all genes from OMIM database search “Skeletal Growth Abnormality” that were used in a GSATable S16 - OMIM skeletal GSAThis table contains output from a GSA over the OMIM gene set for each phenotypeTable S17 - Clumped SNPsThis table contains output from PLINK --clump ranges command including lead SNP, p-value, and number of kilobases in each clumpTable S18 - Gene rangesThis table contains data regarding gene mapping for each clump range as well as whether the single clump range genes are related to known mouse phenotypes and rare human diseaseTable S19 - TWAS resultsThis table contains Bonferroni corrected TWAS outputTable S20 - Musculoskeletal regressionsThis table contains output from logistic regression analyses for each skeletal proportion and musculoskeletal disease or area of painTable S21 - PRS analysisThis table contains output from PRS analyses for each skeletal proportion and musculoskeletal disease or area of painTable S22 - Multivariate genetic  [...]
Genes (762): ABCA2, ABCC9, ABL1, ACADS, ACAN, ACE, ACO2, ACP5, ACTA1, ACTB, ACTG1, ACVR1, ACVR2A, ADA, ADA2, ADAMTS7, ADAR, ADGRG6, AFF3, AGK, AGL, AGPAT2, AGRN, AGT, AHI1, AIFM1, AIRE, AKT1, AKT3, ALG12, ALG13, ALG6, ANAPC1, ANAPC7, ANKS1A, ANTXR1, AP2S1, APC, APP, AR, ARHGAP6, ARID1A, ARID1B, ARSB, ARV1, ARX, ASPH, ATAD3A, ATM, ATP1A2, ATP5MK, ATP6V0A2, ATP6V1A, ATP7A, ATR, ATRX, ATXN7, AUH, B3GALT6, B3GAT3, B4GALT7, BAG3, BBS9, BCL2, BCL6, BCOR, BECN1, BHLHA9, BICC1, BMP2, BMP5, BMP6, BMPER, BNC2, BPNT2, BPTF, BRCA2, BSCL2, BTD, CACNA1C, CANT1, CAPN3, CASR, CASZ1, CAV3, CAVIN1, CBL, CBS, CCDC22, CD248, CD96, CDC42, CDIN1, CDK10, CDK5, CDKN1C, CDKN2A, CDKN2C, CDON, CDX2, CENPE, CEP57, CFAP410, CHD7, CHST11, CHUK, CKAP2L, CLCN7, CNOT1, CNOT2, CNTN1, COG1, COG4, COG7, COL10A1, COL11A1, COL11A2, COL1A1, COL1A2, COL2A1, COL3A1, COL4A3, COLEC10, COLEC11, COMP, COQ2, COQ4, COQ6, COQ7, COQ8A, COX15, CPAP, CPT1C, CREB1, CREBBP, CRELD1, CRIPT, CRK, CRLF1, CSF1R, CSNK2A1, CTC1, CTDP1, CTNNB1, CTSA, CTSK, CUL3, CUL4A, CUL4B, CUL7, CYC1, CYP27B1, CYP2R1, DACH1, DAGLA, DCHS1, DCTN1, DEAF1, DEGS1, DENND2B, DGKD, DGUOK, DHCR7, DICER1, DIO2, DLK1, DLL3, DLL4, DMD, DMPK, DMXL2, DNAJC21, DNM1L, DNMT3B, DONSON, DPF2, DST, DSTYK, DUX4, DVL1, DYM, DYRK1A, EBP, EDNRB, EED, EEF1A2, EFEMP1, EFL1, EIF2AK3, EIF2B1, EIF2B2, EIF2B3, EIF2B4, EIF2B5, EIF2S3, EIF3F, ELAC2, ELP1, EMC10, ENG, EP300, EPAS1, EPB41L1, EPCAM, EPG5, ERBB2, ERBB3, ERCC1, ERCC2, ERCC5, ERCC6, ERCC8, ERF, ESCO1, ESCO2, ETHE1, ETS2, EVC, EVC2, EXOSC9, EXT1, EXTL3, EYA1, EZH2, F9, FAM111A, FAM111B, FAM20C, FANCA, FANCB, FANCC, FANCE, FAR1, FARS2, FARSB, FAT1, FAT4, FBN1, FBXL4, FBXO11, FGD1, FGF18, FGF8, FGFR1, FGFR2, FGFR3, FHL1, FIBP, FIG4, FIGN, FKBP10, FKTN, FLNA, FLNB, FMR1, FN1, FOS, FOXL2, FOXO1, FRAS1, FSHB, FSHR, FUCA1, FXN, FYB1, FZD2, G6PC3, GAD1, GADD45A, GALNS, GALT, GARS1, GBA1, GDF3, GDF5, GDF6, GFM2, GH1, GHR, GJA1, GLA, GLCE, GLIS3, GLUD1, GNAS, GNB2, GNE, GNPTAB, GORAB, GPC3, GPC4, GPC6, GPI, GRB10, GTF2I, GUCY2D, GUSB, H3-3A, H3-3B, HBB, HDAC1, HDAC2, HDAC6, HERC1, HFE, HHAT, HIF1A, HIP1R, HIVEP2, HK2, HOPX, HOXD13, HPGD, HPRT1, HRAS, HS2ST1, HSCB, HSPA9, HSPG2, HTT, HUWE1, IARS2, IBA57, IDH1, IDS, IDUA, IFIH1, IFITM5, IFRD1, IFT122, IGF1, IGF2, IGHMBP2, IHH, IL10, IL1RN, IL6, INPP5D, INPPL1, INSR, IPO8, IQSEC1, IRS1, IRS2, JADE1, JAG1, KALRN, KAT5, KAT6B, KCNH1, KCNJ11, KCNQ1, KDM5B, KDM5C, KDM6B, KIF7, KLHL7, KMT2A, KMT2B, KMT2D, KRAS, LAMA2, LBR, LDB3, LEMD2, LEP, LGI1, LHX3, LHX4, LIFR, LIMS2, LMNA, LMOD3, LMTK2, LMX1B, LONP1, LPAR6, LPL, LRP4, LRP5, LRRK1, LTBP2, LTBP3, LTBP4, LUM, LYRM7, MADD, MAF, MAGEL2, MAN2B1, MAP2K1, MAPK14, MAPT, MASP1, MATN3, MBTPS2, MCPH1, MECP2, MECR, MEF2A, MEGF10, MEGF8, MEOX2, MFSD2A, MGAT5, MGP, MICOS13, MICU1, MMP13, MMP2, MN1, MPV17, MRPS22, MSTO1, MTAP, MTM1, MTOR, MUSK, MYBPC3, MYC, MYH10, MYH3, MYH6, MYH7, MYLK2, MYO18B, MYO9A, MYSM1, NAA10, NAA15, NAGA, NANOS2, NANS, NCAPG2, NCOA6, NDRG1, NDUFA1, NDUFA13, NDUFA6, NDUFAF5, NDUFAF8, NDUFC2, NDUFS1, NDUFS4, NEB, NEFH, NEK1, NELL1, NF1, NFATC1, NFATC3, NFATC4, NFIX, NFKB1, NID2, NIPBL, NKX2-5, NKX3-2, NLRP7, NOG, NOS3, NOTCH1, NOTCH2, NPM1, NPPB, NPPC, NPR2, NPR3, NPY, NR0B1, NRAS, NRDC, NRXN1, NSD2, NSDHL, NSUN3, NUP107, NUP155, OCA2, OGDHL, OPA1, OPTN, ORC1, ORC6, OSTM1, OTUD5, OXR1, PAFAH1B1, PAM16, PAPPA2, PAPSS2, PARL, PARS2, PAX3, PAX7, PCGF2, PCNT, PCYT1A, PCYT2, PDE4D, PDHA1, PET100, PEX1, PEX2, PEX5, PEX7, PHEX, PHKA2, PHKB, PHKG2, PIGA, PIGB, PIGV, PIK3CA, PIK3R1, PIKFYVE, PINK1, PISD, PITRM1, PITX1, PITX2, PKD1, PLEC, PLOD1, PMM2, PNPT1, POLD1, POLE, POLG, POMT1, POP1, PORCN, PPARG, PPARGC1A, PPARGC1B, PPOX, PPP1CB, PPP2R5B, PPP3CA, PPT2, PRDM16, PRKAR1A, PRKG2, PRKN, PRMT7, PRNP, PRPH, PRR12, PRRX1, PSEN1, PSMB8, PTCH1, PTCH2, PTDSS1, PTEN, PTH, PTH1R, PTHLH, PTK2, PTPN11, PTPN12, PUF60, PUS1, PYCR1, PYCR2, PYGL, QRSL1, RAB23, RAB3GAP2, RABL2A, RAD21, RAD51, RAI1, RALA, RAPSN, RB1, RB1CC1, RBM10, RBM8A, RBPJ, RCAN1, RECQL4, RERE, RET, RLIM, ROBO2, ROCK1, ROR2, RPL10, RPL13, RPL38, RPS6KA3, RSPO4, RTTN, RUNX1, RUNX1T1, RUNX2, RYR1, SACS, SAMHD1, SATB1, SBDS, SCARF2, SCN1B, SCN4A, SCRIB, SCUBE3, SCYL1, SDHAF1, SEC24D, SELENON, SEM1, SEMA4C, SETBP1, SETD5, SFXN4, SH3PXD2B, SHH, SHMT2, SHOC2, SHOX, SIK3, SIL1, SIM2, SIRT6, SIX1, SKI, SLC12A6, SLC17A5, SLC20A2, SLC22A5, SLC25A20, SLC25A24, SLC25A32, SLC26A2, SLC29A3, SLC2A4, SLC34A3, SLC39A14, SLC4A1, SLX4, SMAD2, SMAD4, SMAD6, SMARCA2, SMARCAL1, SMN1, SMN2, SMO, SMOC2, SMPD4, SNAI2, SNIP1, SNRPB, SOCS2, SOCS3, SOD1, SOS1, SOX3, SOX5, SOX6, SOX9, SPART, SPEF2, SPTBN1, SPTLC1, SRC, SRCAP, ST3GAL5, STAG2, STAT3, STIL, STIM1, STRADA, STX16, SUCLA2, SUCLG1, SUFU, SUMF1, SURF1, SUZ12, SVIL, SYDE1, SYK, SZT2, TAFAZZIN, TAPT1, TBCE, TBX1, TBX2, TBX3, TCF12, TCF20, TCF4, TCF7L2, TCIRG1, TCOF1, TECPR2, TFAM, TFE3, TGDS, TGFB1, TGFB3, TGFBR1, TGFBR2, THG1L, THRB, TIMM22, TK2, TMCO1, TMEM165, TMEM67, TMEM70, TMEM94, TNFRSF11B, TNNT1, TNPO2, TONSL, TOP2B, TP53, TPI1, TPM3, TRAPPC11, TRAPPC2, TREX1, TRIO, TRIT1, TRPS1, TRPV4, TSC1, TWIST1, UBE2N, UBE3A, UCP3, UTRN, VANGL2, VDAC3, VEGFA, VHL, VPS26C, VPS35L, VWA1, WAPL, WASHC5, WDPCP, WDR19, WDR37, WDR47, WNT5A, WT1, XBP1, YARS2, YY1, ZBTB16, ZBTB20, ZC4H2, ZEB2, ZMIZ1, ZMPSTE24, ZNF341, ZNF423, ZNF699

Column: media-1.xlsx-Table_S19-ID
Genes (26): ASB16, CCDC91, CDC42, CDC42SE2, CEP250, FAM53A, FGFR3, HACE1, IBSP, IHO1, LRRC37A, LRRC37A2, MGMT, MOV10, PAX1, PROCR, RAD9A, RIT1, RNF123, SLC22A4, TBX2, TRIM8, UQCC1, UTP6, WDR6, WNT3
